Source: Rummagene, which extracts columns of genes from supplementary tables. Genes are given as human symbols even where the study used another organism, and not in the table's order.

Genes (23): C1QB, CCL2, CD180, CHI3L1, FCGBP, HAMP, HMOX1, HSPB1, ICAM1, IFI30, MYC, MYO1G, S100A11, SECTM1, SELE, SERPINA3, SOCS3, SPR, ST14, TNFRSF10D, TOP2A, UCP2, VASP
Column: Table_4.XLSX-A-Unnamed_1; Table_4.XLSX-A-Unnamed_14
Caption: 3B. A full list of the common DEGs can be found in Supplementary material (**Supplementary Table 4**)  Click here for additional data file

Genes (147): ANKRD22, APBB1IP, ARPC1B, ATOH8, AZGP1, BCL3, BDKRB2, C1QB, C3, CASQ2, CCL2, CD180, CD93, CGAS, CHI3L1, CHSY1, CLEC4E, COL15A1, CXCL10, CXCL8, DDIT4, DENND3, DEPP1, DUSP1, EBI3, EIF4EBP1, EPHB1, FAM110D, FAM161B, FAM167B, FCER1G, FCGBP, FGD2, FOSL2, FREM2, FSTL3, GNA15, GPR4, HAMP, HLA-DMA, HLA-DOA, HLA-DRB1, HMOX1, HSPB1, ICAM1, IER3, IFI30, IFITM2, IRF1, ITGA5, ITPKC, JAK3, KCND1, KCNMB4, KIF19, KLHL6, LAPTM5, LBH, LCP1, LCP2, LHFPL2, LOXL2, LRP1B, LRRC25, LSM10, LY86, MT1A, MT1X, MYC, MYO1F, MYO1G, NAGS, NNMT, NR4A2, OLFM4, OR7A5, OTOS, PDLIM1, PFN1, PHLDA3, PLEK, PNP, PRAM1, RAB20, RAC2, RAMP3, RASAL3, RELB, RNASE6, RNASEH2C, RNASET2, RPL23A, RPS11, RPS8, RPSA2, S100A11, S100A12, S100A9, SAMHD1, SASH3, SCARA5, SECTM1, SELE, SERPINA3, SERPINA5, SERPINE1, SERTAD1, SETBP1, SIGLEC5, SIGLEC8, SLC11A1, SLC1A5, SLC51B, SLC52A3, SLC6A1, SLCO2A1, SLCO4A1, SMCO4, SNX20, SOCS3, SPACDR, SPR, ST14, STX11, SYNPO, TAP1, TGFB1, TIFA, TIMP1, TIPE2, TLCD2, TM4SF1, TMEM119, TMEM255B, TNFRSF10A, TNFRSF10D, TNFRSF12A, TNFRSF1B, TOP2A, TOR3A, TPST1, UCP2, VAMP8, VASP, WAS, WDFY4, YBX3
Column: Table_3.XLSX-A-Unnamed_1
Caption: plot (Figure 1B). Results of the DGE analysis can be accessed in Supplementary material (**Supplementary Tables 3A,B**)  Click here for additional data file

Genes (221): ABCA1, ABHD4, ACSF2, ACTR1B, ACTR3C, AKR1C3, ALAS2, ALDH1L1, ALDH4A1, ALPK1, APOL4, ARHGAP11B, ARHGAP6, ARHGEF5, ASAP3, ATG16L1, ATP2A1, BACE2, BAG3, BST2, BTN3A1, BTN3A2, C11orf96, C1QB, C1QC, C1R, C1S, C2, C5AR1, C6orf118, CA12, CACHD1, CASP4, CCDC81, CCL2, CD14, CD163, CD180, CD44, CDHR3, CDKN1A, CEBPD, CHI3L1, CHI3L2, CHST11, CISH, CLIC1, CNN3, COX7A1, CXCL5, CXCL8, DDAH2, DNALI1, ELK1, EMP1, EVC2, FAM107A, FCGBP, FCGR1A, FCGR2A, FCGR3A, FERMT3, FOSB, FOXJ1, FPR1, FTL, GADD45G, GBP2, GBP3, GCNA, GEM, GPRC5A, GSDMD, H1-2, H2AC11, H2AC17, H2AC4, H2BC11, H2BC18, H2BC21, H3C14, H3C15, H3C2, H4C15, HAMP, HCLS1, HEBP2, HMOX1, HSD11B2, HSD3B7, HSPA1A, HSPA1B, HSPB1, HTR3B, ICAM1, IFI30, IFI6, IL1B, IRF7, ISG15, ITGAL, KCNE4, KLHL3, KNL1, LGALS3, LGALS9, LHFPL1, LHX2, LIMK2, LONRF3, LSP1, LTBR, LTF, MAFF, MAP3K19, MCOLN3, MDK, MGARP, MICA, MID1, MKI67, MLKL, MMP14, MOB3C, MPPED2, MR1, MSR1, MYC, MYCL, MYO1G, MYSM1, NABP1, NBPF14, NEK6, NFKB2, NPAS4, NQO1, NUPR1, NUSAP1, OSGIN1, PALLD, PAPOLB, PARD6G, PARVG, PBXIP1, PCSK5, PGAM2, PIM1, PIRT, PLAAT4, PLAUR, PLCB3, PLCD1, PLEKHA4, PPP1R14B, PPP1R15A, PPP1R18, PPP1R3B, PROSER2, PVALB, RAB13, RAB42, RBM47, ROM1, RRAD, RREB1, RUNX1, S100A11, SCIN, SDC1, SECTM1, SELE, SERPINA1, SERPINA3, SERPINH1, SFMBT2, SH2D4A, SH2D7, SIGLEC1, SIGLEC9, SLC25A34, SLC25A43, SMAD1, SMO, SOCS3, SOX2, SOX9, SPI1, SPOCD1, SPP1, SPR, SRGAP1, ST14, STON2, TCEA3, TENT5C, TG, TGIF1, THBS1, TLR8, TMEM176A, TMEM26, TMPRSS3, TMT1B, TNFRSF10D, TNFRSF11B, TOP2A, TP53I3, TRAF3IP2, TRIM25, TUBB1, UBE2L6, UBTD1, UCP2, VASP, VIM, WEE1, ZC3H12A, ZC3HAV1, ZNF217, ZNF516
Column: Table_2.XLSX-A-Unnamed_2
Caption: full demographic data is in the Supplementary material of the original study [See their **Supplementary Table 2**]  Click here for additional data file

Paper: PMC9799059
